Paper: PMC6137878
Source: Rummagene, which extracts columns of genes from supplementary tables. Genes are given as human symbols even where the study used another organism, and not in the table's order.

Column: 40246_2018_174_MOESM3_ESM.docx-0-Gene
Caption: the 2015 ACMG/AMP Standards and Guidelines [9, 10]. After the automated variant filtering process, 1**3**  Information on known pathogenic or expected pathogenic variants according to the ACMG reportable genes. (DOCX 65 kb)
Genes (8): APOB, BRCA2, DSP, FBN1, LDLR, MYH7, PMS2, SDHB
